Paper: PMC7666207
Gene lists read by software from the paper's tables and supplementary files (Rummagene). Names were converted to human gene symbols, whatever the organism studied; row order is not kept.

Column: 41598_2020_76972_MOESM2_ESM.xlsx-Supplementary_Table_4-Gene
Caption: over five hundred downregulated in response to stimulation (Supplementary Fig. 10 and Supplementary Tables **4**)  Supplementary Tables 4 and 5
Genes (1065): HNRNPH3 SSBP1 MPLKIP CFLAR SNX9 TAF4B GPR171 CXCL10 VMA21 SUSD6 NFKBIB XRCC5 G3BP1 VAPA PHF6 CHORDC1 MRPL12 CD7 IL2RG MIF TMEM273 B4GALT5 NME2 EMC6 HSPE1 PSMA1 GBP2 RELB MAT2A BAZ1A BTG3 POLR2L STAT5A SERPINE2 TAGAP HSP90AA1 MRPL54 DHX36 TRAF4 PTPN22 SRSF9 MRPL36 TANK PHLDA1 TIGIT PIM2 SAMD4A TRA2A APOBEC3C SAMSN1 RANBP1 AK6 EIF4A3 NUP35 KLF6 POLR1G SYNGR2 SGPP2 CDKN1A NELFE WDR1 LARS1 EIF4E WDR46 SPRY1 DDX10 TYMP HAX1 NIPA1 SPAG9 RRS1 NOL7 PPRC1 ABCF1 MTHFD1L PKIA TRMT1 HIF1A ATP1B3 SFXN1 CCDC86 XBP1 DUSP2 NOB1 ID2 IMP4 PMPCA BCL2L11 GNL3 ENY2 BACC1 DCAF13 BCAS2 BTG2 CRY1 SDCBP LRRC8B CDC42 CHMP2A CBFB CD200 HNRNPD WARS1 APOL6 DNAJB6 AUP1 XCL2 CCL3L3 HNRNPA3 TARS1 HSPH1 NHP2 PDIA6 ADRM1 MRPL33 APEX1 MRPS17 ZNRD2 SEC61B DTX3L ETV6 PRNP RCL1 CISH CLTB MRPS35 BZW2 BCL2L1 GPATCH4 ENSA TOMM22 POLR1F COX17 KARS1 DDX39A ARID5A HNRNPA0 ILF2 KPNA2 UQCRFS1 AIMP2 CISD3 TMEM70 NABP1 POLD2 POLR3H WDR43 PSMA2 NR4A2 FBL LTV1 NDUFA6 SLC9B2 EPSTI1 PPIF NDUFA13 SPCS3 CDC37 PSMD13 RIOK1 YWHAQ EZR CMC2 NUP62 KDELR2 KPNB1 FAM177A1 EZH2 NOLC1 BRIX1 FABP5 NIP7 C8orf33 YME1L1 TIMM23 TCP1 NSA2 SLC1A5 RAP1A BCCIP GRWD1 GBP4 SLC38A1 PGGHG TNFRSF9 HRH2 PSMA7 DDX21 RNF145 MRPL17 GLRX3 EXOC2 MDFIC SNRPE VIM XPOT CDK4 HYPK EBNA1BP2 MRPL4 RBM28 MTHFD2 KLF10 PTGER4 NXT1 PSMD14 PABPC4 ILF3 PCGF5 SNU13 EIF4A1 SLAMF1 TOP1 GAPDH CTLA4 PUM3 PARP14 DHX15 UBE2S HSP90AB1 PTPRE THOC6 LYAR ATP13A3 PNO1 CARS1 STAT4 LSM6 IL4I1 TASOR2 SLC16A1 DNAJC2 DNAJA2 PEA15 KDSR YWHAE CCL20 TFAM LTA PDHA1 EMG1 RHOH NOP10 MRTO4 MAP2K3 NSUN2 IL23A PFN1 TXNDC17 NOAZFP VASP GFI1 STX11 LARP4 MRPS7 WTAP MYL6 PPTC7 IL6ST RAB11FIP1 PFDN6 UBA2 ASXL1 NAF1 PSMA5 NCBP2 HSPA8 RAP1B ATXN1 ZNF706 SLC7A5 RPF2 NFAT5 POU2F2 WNK1 IFRD2 SRPRB TUBA1B TM9SF3 SH2B3 MAST4 NFKBIA HDAC2 IFT57 DUS3L ICAM1 SOD1 CD53 PNPT1 TIMM44 PAPOLA LTBP4 PDCD2L SAR1A EMC7 SSRP1 SURF6 MPZL3 TIMM50 TIFA SELENOK CKS2 FOSL1 PSAT1 EIF5B HNRNPH1 NDUFAF4 RNPS1 SERBP1 SNX10 BYSL SRP54 HNRNPAB NDUFB2 PTMA ARC PSMB3 CTPS1 RAN BTF3L4 KRR1 HLA-A ELL2 YARS1 ARPC5L ECHDC1 PPA1 DYNLT3 SYNCRIP TNFSF14 BOLA2B TRIM69 ZC3H12A NAA50 TBX21 OTUD4 PTGES3 TMA16 SFPQ PSMB9 PYCR1 SRSF3 GNPNAT1 PSMB1 SDC4 CCL4L2 HIVEP3 HAPLN3 MAPKAPK3 IARS1 HNRNPC ADAM17 ZNG1E EXOSC6 MAPK1IP1L UMPS RRP7A PMM2 HNRNPR DESI1 CIAO2B CISD1 PITPNB AIRIM MRPL47 BZW1 RSL1D1 SLC43A3 BUD23 FUBP1 CAMK2D STOML2 TIAM1 GNL2 SNRPA1 TIMM10 ETF1 YDJC NUS1 ZNF267 IMPDH2 TOMM40 CNBP PELI1 TSLIG3A UTP11 LMNA DCUN1D5 SEC61A1 TAF7 TTF2 TRAF3 MIMS1 NFKBID IL2RB PRMT1 EXOSC4 ANXA2 CCL4 IL3 SUB1 CCL5 ACTB LDLR WDR74 YWHAG TM2D3 VDAC1 MIER1 GCLM CLDND1 UCHL3 MAP3K8 MRPS15 MPHOSPH10 COX20 PRF1 JAK3 MRPL15 ARF6 PHF20L1 ST8SIA4 BANF1 SACS F5 PHB1 SLIRP APOBEC3G SOCS2 SURF4 FUS AEN CALM2 GPR183 SOCS3 CEBPG HNRNPDL COA4 SNRPG IL4R PPP4R2 HSPA5 ATF4 TAP1 JTB SINHCAF BCL2 PPP2CA AHR NUDT4 GADD45B NFKB2 COX7B FKBP11 XIRP1 RRP1B DIMT1 WDR36 GNG2 SEMA7A SDAD1 CSF1 ZNF593 FNBP1 BAG1 USP36 SERTAD1 MAPRE1 YTHDF2 MYC NAA15 U2SURP PSME3 NOP56 ADAR TNIP3 ASNS HSPA9 IRF4 REL TXNRD1 DKC1 STAT1 BDP1 PSMA4 CSRNP1 NDUFV2 MT2A SOCS1 HSPBP1 RPS26 SEH1L TPI1 UBE2D1 LSM1 MTFP1 SELL SNRPB2 BTLA FOS TNFAIP3 TXLNG CSNK1D CCT7 IMP3 CD40LG ARF1 MRPL32 SELENOS NFKB1 TMEM185B DDX5 BATF3 TRMT10C RAB27A CCDC85B H3-3B CYCS AGPAT5 TRNT1 NSRP1 TNFRSF18 NFE2L2 MRPL52 GNPDA1 CCT4 IER5 EVI2A PSMB2 NUTF2 IDI1 IRF1 IFI16 ERH DDX27 BICDL1 BIRC3 TMEM167A MAP1LC3A CHSY1 TNFRSF1B ENO1 EDARADD LRRC8C PMAIP1 CEBPZ PES1 RAB10 SPPL2A CHMP4B SDF4 RRP1 TMED9 EHD4 PSMB6 TNFAIP8 EXOC3 ADAM19 PPP1R16B NOL11 RBM8A SRSF10 FASLG DUSP5 MIX23 CYTIP TDG GNL1 TIMM8B RAD1 STIP1 NIPA2 RIPK2 FAM133B MGAT2 DNPEP CCT6A MRPS12 CSTF2T RUNX3 PRELID3B PSMD11 HSPD1 GTPBP4 CAMTA1 GBP1 HERPUD1 MRPL3 KRT10 CAPRIN1 PSMC3 ATP5MC1 CD2 DCTD GLS TGS1 PSMD12 EIF3J SEC11C SZRD1 SLC25A19 AKIRIN1 RBM39 IDH3A NAA20 UBE2D3 CD83 TPM4 METTL1 NOC2L CHD1 MRPL57 TUBE1 EIF1AX DAZAP1 EIF3I RPIA ALG13 PAK1IP1 MRPS25 SDF2L1 YRDC ESF1 MFSD2A ANKLE2 IL17A UQCRQ HUWE1 ANXA1 STRAP BOP1 DDX24 FRMD4B EIF3B PSMD7 SNRPD1 IFNG TMEM126A EPOP B3GALT6 TIMM13 ABT1 CDC42EP3 CDK6 PTPN1 NAMPT EXOSC3 JARID2 AURKAIP1 SLC7A1 GABPB1 AHSA1 WDR77 DDX3X TSR1 NINJ1 RRP12 RBMXL1 CBX6 TUBB4B SRP19 SCAMP3 JUNB SLC25A32 SF3B5 HEATR1 PARP9 CCT5 CD47 PSMA3 POLR3D RGS1 RBM17 CYSLTR1 PPIA HNRNPU CENPM MAF PHF11 TNIP2 HMGCS1 TRA2B HPRT1 CD82 PHPT1 CTU2 HMGA1 CCT3 DUSP6 TAF9 UTP4 DNAJB9 EIF4G2 SRFBP1 EIF2S1 INSIG1 PRELID1 COX7A2 RBPJ CREM DDIT4 PPP1R11 EIF1 YBX3 COPS3 NOM1 DPH3 MPHOSPH6 ABCF2 PDCD2 PARK7 DNAJB11 RSL24D1 PKM METTL2B POLE3 ZNFX1 RASSF5 AGFG1 TRMT61A IL17F PRPF19 GHITM ACP1 TIMM8A POLR2F TOMM5 FOXP1 TRIAP1 TSPAN5 MYDGF IGLL5 METAP2 CYC1 CST7 CHCHD2 BACH2 ELOC GRPEL1 PRDX1 GADD45A EGR3 DUSP4 SLC38A2 MAGOH PHF5A PINX1 FOSL2 SERPINB9 STK17B SAR1B RNF149 SRA1 LARP1 GTF2A2 RGCC LRRC59 TNF DDX3Y HIVEP2 XRN2 PSMB5 SGK1 POLR2H SLC3A2 SF3B6 ARPP19 MAK16 EIF5AL1 ACTR3 ENOPH1 RBM12 SOD2 EEF1E1 TNFRSF4 EIF2S2 FUNDC2 TRMT6 INPP4B CYSTM1 ZNG1A GEM PSME2 SLA USP14 SIAH2 DPM2 LRRFIP1 NPM1 CCDC47 ATP5F1B LCP2 PA2G4 FNDC3B PSMC4 XCL1 FURIN NDUFB8 IL10 CD44 ARAP2 AK2 LYST FKBP4 COX6A1 RCN1 CYLD NDUFAF2 PTBP1 CCL3 PRDM1 SRSF6 XRCC6 RAD23A MLLT6 PWP1 NIFK AGO2 ARF4 NOPCHAP1 ACTG1 FAM241A TFRC SELENOT LDHA CCNL1 LLPH NUDC TUBA1C PFKP NOP14 IL22 IL32 POLR2K CCT8 NEDD9 WDR12 TMEM208 ALG3 MRPL21 PPP1R15A POLR1C MANF DPH2 C1QBP HSP90B1 IFNGR2 OAZ1 SRSF7 EIF3A PTGER2 CD274 DNTTIP2 PTPN6 ORMDL2 NDUFS6 SSB IL21R ABCE1 SET AKR1A1 RHOG PRPF40A CD3D EWSR1 CLEC2D PLK3 PSMB7 PFDN2 CCND2 NFKBIZ FKBP2 DDX55 REXO4 AIMP1 GSPT1 GZMB RBM25 ROMO1 EIF5A ATG101 SREBF2 NFATC1 DDX18 SBDS GTF3C6 PUF60 VMP1 IL2 ARID5B ASNSD1 NARS1 EGR1 TUFM TRAF1 PRDX4 CCT2 PRP4K YBX1 CD69 MRPL14 GGCX ADGRE5 HNRNPK RPL7L1 BCL2A1 UBE2L3 EIF4G1 PSMC1 RBMX IRF8 SEC61G UFM1 RNF19A NDUFAF8 PLD6 HNRNPF SLC30A7 TAPBP ZFP36L1 PGAM1 ADO UBE2N LCP1 AMD1 EPRS1 GNA15 POLE4 AREG FKBP1A MRPL50 NDFIP1 BUD31 NR4A3 PAICS RAB7A USP12 TIMM17A VSIR NOP58 SMG1 PTRH2 SNRPF PSMD8 PSMA6 ATXN2L RAB8B TMEM147 ARHGDIA MRPL20 CALR NOL10 CBLB LAMTOR5 IFRD1 NPM3 RPL22L1 TRMT112 EIF5 ETS2 IPO7 ICOS PDCD11 GADD45GIP1 RRP9 RHEB SRSF1 CHD4 HLA-E ODC1 STAT3 PUS1 POMP SYNJ2 HNRNPA2B1 RRP15 KDM6B RNH1 NDFIP2 MAPK6 ZPR1 MYBBP1A PDAP1 YWHAZ KCNK5 EFHD2 SRP72 YIF1A ITK NME1 CCDC12 IER3 BATF FARSA HSD17B10 TGFB1 PRRC2C UBE2L6 STAT6 TESPA1 DOHH H3-5 CSF2 UBE2G2 NUCLEOLIN UTP18 TIMM9 TNFSF8 KPNA4 SLX9 RBX1 EGR2 PGK1 NDUFAF3 SRGN LETM1 PPAN EIF6 NR4A1 ZC3H15 CCDC59 SAP18 BHLHE40 PIM3 EMP3 RYBP SH2D2A WDR3 NANS NOP16 SF3A3 SMS SRM TXN PTP4A1 PLCG2 SPEN HNRNPM UBB NKG7 ATAD3B SLC25A33 HM13 GART TCERG1 GAR1 RBM3 NDUFAB1 SLC25A5 VDAC2 GBP5 EIF1B MTDH UTP6 DNAJA1 RGS16 LSM7 URB2 CDV3 PDCD5 SRSF2 IL2RA DCTPP1 SNRPB MRPS23

Column: 41598_2020_76972_MOESM2_ESM.xlsx-Supplementary_Table_5-Gene
Caption: over five hundred downregulated in response to stimulation (Supplementary Fig. 10 and Supplementary Tables **4**)  Supplementary Tables 4 and 5
Genes (557): NHERF1 CTSD BEX4 ABTB1 RPS2 ARPC1B S100A4 SAMD9 RPL32 SORL1 ARL6IP4 GIMAP1 VAMP8 IFT38 HPCAL1 NDUFB5 RPS27 RCN2 CERK TSC22D4 TIPIN PBXIP1 PRMT2 PPP1R7 HNRNPUL1 GLRX TUBA1A HMGN1 PACS1 NUCKS1 SUSD3 MT-ND3 YPEL3 MGST3 NAA38 SNX3 SIT1 AAK1 LITAF SYNE1 RPL17 MAT2B HSD17B11 COX7C MYO1F BCL9L STMN1 ATP5PO FXYD5 TCF25 SLC35E2B PAIP2 CD3G EEF1D PHF3 TSC22D3 SYTL1 NLRP1 SMURF2 SMDT1 GYPC RASGRP2 CBFA2T2 SPSB3 CCNDBP1 UBXN1 CCDC107 ALOX5AP ACTN1 CD5 GGNBP2 SEPTIN6 ZNHIT1 FCMR TMEM63A HIGD2A CORO1A UGP2 C16orf54 GABARAPL2 TRAT1 CHMP3 GIMAP2 MFNG ODF2L NFATC3 PAG1 RCSD1 EEF2 CITED2 PURA BBLN TLE5 CCDC69 KANSL1 SKAP1 CHURC1 EVI2B NCKAP1L RCAN3 TNRC6C RICTOR MBP RNPEPL1 C2orf68 BTN3A1 ARHGEF1 EPB41 EHD1 TXNIP LAPTM5 VMA22 CXCR4 WIPF1 SCML4 ABHD17A OARD1 DPEP2 ADH5 EPM2AIP1 THYN1 CD247 CD52 RPL10 LAMTOR2 BSDC1 LEF1 RPL18 CD37 APOLD1 CD3E RPL28 TCEAL8 CIB1 BIN2 ARRB2 FBLN5 CALM3 POLR2J3 ARID4A WAS GLG1 C12orf75 NDUFA12 EIF4B TMEM245 RPL13A AKAP9 DHRS7 TIMP1 TMEM204 TNFSF13B UQCR11 NHLRC3 SELENOM PLEKHO1 RAB33A TMEM59 S100A11 TMEM123 UCP2 RPL13 TTC14 DNMT1 RPS3A ATF6B MAP4K2 CBX7 SEC11A UQCRB CDC42SE1 TSPO TUT4 CHMP7 CCM2 ADI1 ID3 YPEL5 HMGB1 CRBN ITGAL OGA ATP5PD RPL3 CCDC28A S1PR4 CCNI WASF2 COMMD6 PAXX NBPF19 CCPG1 RPL23A TECR TRAPPC1 EVL CD6 MIS18BP1 SH3BGRL ATRX GCC2 CNOT6L GCHFR CDKN1B NAAA IL10RA PPP1CA PNRC1 OXNAD1 PCMTD1 ARHGAP30 PABPC1 PTPN4 CCDC88C COX14 CRYZL1 CCNG1 ZBTB20 IDS LDHB GIMAP6 TTC3 CD27 GIMAP5 CDK2AP2 DPH5 KLF13 TMEM14C GRAP HMGN3 ANXA2R DGCR6L RPS15 RPSA NCF1 TOMM7 KLHL24 ITM2B POLR3GL SIGIRR MLLT3 ELF2 H1-10 EIF3H AKR7A2 RETREG1 C1orf162 ZFP36L2 CTDSP1 PIH1D1 PPP2R5C ARL2BP ZNF428 CDC25B OCIAD2 LETMD1 TC2N RGL4 STING1 SEPTIN9 STK38 RPS4X TBC1D10C CMTM7 ARL6IP5 GNB5 ITM2A CYTH4 PNKD PPDPF TRABD ATP5F1D RIPOR2 PGLS MT1F CASP8AP2 NDE1 AKNA TIPE1 SFI1 ZNF44 TGOLN2 LDLRAP1 LY9 TNRC6B RPL22 ISCU RPS27L DSTN PNISR DGKZ SLFN5 NMT2 TSTD1 GRAMD1A SLC25A45 BCL11B CCDC66 PASK DGKA ECH1 TZMP1 ANXA6 MTIF3 EXOC7 CPNE7 TMEM154 ABHD14A RPL34 SPOCK2 SURF1 ERBIN SNRPN EIF3F SMARCA2 RPS14 LIMD2 GPX1 HMGB2 JAK1 CLIC3 SEPTIN1 GIMAP4 DDX6 TRIM56 N4BP2L2 PDE7A PYCARD ALKBH7 ETS1 POLD4 PCM1 DRAP1 RABGAP1L ITGB7 REX1BD TMSB4X SRSF8 NLRC3 PDE3B PSIP1 ETHE1 FMNL1 RSBN1L INPP5D CRLF3 MAGED2 GSTK1 MGAT4A ANKRD13D CELF2 RACK1 RPS4Y1 S100A6 KMT2A ATP5MC2 CIRSR ADD3 STK17A ZNF276 SHPK AHNAK MAD1L1 CCND3 SERINC5 RPL26 PIK3IP1 RPS25 PABPC3 MTERF4 HADHA TRAF3IP3 HMGN2 ERP29 ARL4C DENND2D EEF1A1 C1orf56 EEIG1 GRK2 BTN3A2 MRPL34 RSRP1 PFDN5 MCUB ABLIM1 MAP7D1 EAPP ABHD14B RABAC1 ITPKB LAMTOR4 TNFRSF14 EMB RASSF3 BEX3 IL7R BPTF BNIP3L PDCD4 MT-CO1 RPL11 LCK CEP57 ARHGDIB FTL PRKCB SELPLG KLHDC2 MPC2 TMEM134 STMN3 ZBED11 KLRB1 PRKCSH IL16 CORO1B WIPI2 CALM1 PLEKHF1 SYNRG RPS29 LAT ATP5IF1 KLF2 STK10 PPP1R3E EIF4A2 CYTH1 RPL31 PHIP GARRE1 RNASET2 ATP5F1A YPEL2 UBTF ARHGAP15 RPL19 SHISAL2A FYB1 ARHGAP45 PRKACB CHST12 CNN2 ACAP1 ICAM3 DCK RPL9 PPIAL4G TLE4 ZNF791 EIF3E ATM PPM1K RGS10 RAC1 UXS1 ZNF224 CMPK1 THEM4 PLEKHA1 HAGH CUTA RNF213 LEPROTL1 DOCK8 RPS28 DEF6 MYL12B CAMLG TALDO1 MZT2A FKBP8 ATP6V0E2 COX4I1 GMFG P2RY8 MYL12A ORAI2 SARAF TAOK3 CD4 SYF2 TMEM219 RPL7A H4C3 PLAAT4 TMIGD2 DIP2A IGBP1 NUMA1 KLF3 SUCLG2 TRADD CCDC167 ANXA11 SH3YL1 RBL2 CCR7 MPHOSPH8 FHIT LBH SPN IRF3 LSP1 OSTF1 ARPC5 S100A10 RPS15A TCF7 RPS18 ESYT1 SASH3 TMX4 TLK1 SELENOW NOP53 LIMS1 BIN1 NCOR1 OSBPL8 VAMP2 TSPAN14 ASF1A NMRK1 RPS3 GPSM3 NDUFB10 SSR2 ITGB2 KDM7A RNF166 RPL39 UBA52 FLT3LG GNAI2 IDH2 SUN2 NBEAL1 NKTR LPAR6 AKAP13 RPL30 NEDD8 TMEM256 CTDSP2 GIMAP7 NOSIP VPS28 FGD3 FOXN3 CAMK4 EID1 PCSK7 EIF3L CREBRF RPL27A
